Paper: PMC2559847
Gene lists read by software from the paper's tables and supplementary files (Rummagene). Names were converted to human gene symbols, whatever the organism studied; row order is not kept.

Column: 1471-2407-8-254.nxml--A
Caption: list of significantly differentially expressed genes, and scrutinized using Real-time RT-PCR with Taqman (table **3**)  The genes used in Real-time RT-PCRGene SymbolCCNB1IP1E2F2GGHGIT2SERPINB9TMEM63AZNF497ZNF691Genes from the 94 gene listAKR1B1EGLN1HAX1LGMNSHC1TFAP2AReference genesPPIAPTER
Genes (48): SERPINB9, FXYD3, PIR, ZNF691, GNG10, CPS1, RAB23, RORC, TAF5L, AFG2A, ADA, CCNB1IP1, ZNF497, BCAT1, CUL7, MYO1G, F2, SEMA4D, SPDL1, SALL4, GIT2, KCNAB2, PRPS1L1, ARFIP1, COMMD9, FAAH, RCN1, TM4SF5, EDEM3, TMEM63A, PLEKHA6, ZNF692, GGH, TRPV2, PHLDA3, PLEKHM2, NEIL1, CCDC24, MTERF1, MRTO4, HPS5, LTAP1, GOLT1A, ARSD, ODAPH, SLC35B4, NPM3, E2F2

Column: 1471-2407-8-254.nxml--Genes_from_the_51_gene_list
Genes (16): ZNF691, LGMN, CCNB1IP1, E2F2, TMEM63A, TFAP2A, PTER, GIT2, GGH, PPIA, SERPINB9, EGLN1, AKR1B1, SHC1, ZNF497, HAX1

Column: 1471-2407-8-254-S4.xls-Primära_nodnegativa_brösttumöre-geneSymbol
Caption: Among the 70 significant genes identified in the study by van't Veer, **4**  Additional file 4Wang's genes in our material. Gene symbol and accession number for the genes in Wang's gene list found in our data  Click here for file
Genes (48): EEF1A2, ATAD2, ANAPC15, YIF1A, GFOD2, CLN8, SUPT16H, DUSP4, TNFSF13, BICD1, ACOT11, TACC2, ARHGDIB, IL18, SAT1, H4C8, ZFP36L2, SLC35A1, PARP4, GTSE1, PSMC2, MAG, CNKSR1, CAPN2, OR12D2, CEP57, RPS4X, SMC4, FEN1, RFX7, CD44, COL2A1, METTL25B, C3, CENPU, ORC3, CCNE2, GOLM1, PPP1CC, FKBP2, ABLIM1, GABRQ, NCAPG2, UCKL1, ZCCHC8, BCL2L14, PLK1, MYRF

Column: 1471-2407-8-254-S3.xls-Primära_nodnegativa_brösttumöre-geneSymbol
Caption: study by van't Veer, 46 genes were identified in our data (additional data file **3**)  Additional file 3Van't Veer's genes in our material. Gene symbol and accession number for the genes in van't Veer's gene list found in our data  Click here for file
Genes (45): BBC3, AP2B1, PLAAT1, EGLN1, COL4A2, EXOC1, SERF1A, NDC80, CDC42BPA, FGF18, GMPS, ALDH4A1, ESM1, PITRM1, PALM2AKAP2, CMC2, SNX9, GSTM3, TSPYL5, MMP9, CENPA, DIAPH3, UCHL5, TMEM74B, MS4A7, MELK, RFC4, DTL, ECI2, ADGRG6, CCNE2, SLC2A3, DCK, ECT2, STK32B, ORC6, IGFBP5, NUSAP1, OXCT1, LPCAT1, TGFB3, MCM6, GNAZ, SCUBE2, NMU
